Paper: PMC12217396
Source: Rummagene, which extracts columns of genes from supplementary tables. Genes are given as human symbols even where the study used another organism, and not in the table's order.

Column: 41598_2025_7518_MOESM2_ESM.xlsx-Supplementary_table_S3-Unnamed_12
Genes (31): DNAJC21, GLDC, HPD, TSPAN9, HPS1, SLC6A13, SLC12A7, GIPC2, SRRM3, TCF4, NAT2, FBXL20, SLC36A2, SLC16A9, CPS1, AK5, SLC6A18, CYP1A1, CDK12, GATM, SLC6A19, SLC7A9, RAI14, AHR, TTC23L, XYLB, CYP2A7, PRLR, DNAJC1, PYROXD2, AGXT2
